Paper: PMC4957821
Source: Rummagene, which extracts columns of genes from supplementary tables. Genes are given as human symbols even where the study used another organism, and not in the table's order.

Column: cddiscovery201645-s1.doc-0-Ref
Caption: with X-Gal or C12-FDG by microscopy, the DDAO assay displayed comparable sensitivity and specificity (**Supplementary Figure S1**)  Click here for additional data file
Genes (19): RPS24 RPS26 RPS15 RPS25 RPS13 RPS28 RPS20 RPS5 RPS27 RPS29 RPS21 HTR1E FAU RPS23 RPS16 RPS17 PSMD1 RPS19 RPS18
